Paper: PMC3487945
Gene lists read by software from the paper's tables and supplementary files (Rummagene). Names were converted to human gene symbols, whatever the organism studied; row order is not kept.

Column: 1755-8794-5-44-S8.xlsx-Sheet1-Additional_File_8_PCR_Efficiency_Limits_of_Detection_and_Limits_of_Quantification; 1755-8794-5-44-S9.xlsx-Sheet1-Additional_File_9_Reproducibility_of_PAM50_Gene_Measurements
Caption: log-expression ratios, PCR-efficiency, limits of detection, and limits of quantification are described (Additional files **8**)  Additional file 8PCR Efficiency, limits of detection, and limits of quantification. Supplemental table listing the efficiency of PCR, limits of detection, and limits of quantification for the 50 classifier and 5 housekeeper genes of the PAM50. Data are from 34 runs across 17 dilutions from a mixture of 8 breast cancer cell lines  Click here for file
Genes (55): EGFR, EXO1, CDH3, BAG1, NAT1, CDC6, FOXA1, MDM2, TYMS, ESR1, CENPF, GRB7, MRPL19, PGR, UBE2T, PHGDH, CCNB1, KRT5, PSMC4, MKI67, MIA, ORC6, MMP11, FGFR4, NDC80, SFRP1, CDC20, KRT17, SLC39A6, CEP55, MYC, MELK, ERBB2, GPR160, ACTB, BIRC5, PTTG1, ACTR3B, SF3A1, MLPH, RRM2, FOXC1, UBE2C, TMEM45B, KRT14, CCNE1, NUF2, BCL2, RPLP0, BLVRA, ANLN, MYBL2, CXXC5, MAPT, KIF2C
